Paper: PMC7946191
Gene lists read by software from the paper's tables and supplementary files (Rummagene). Names were converted to human gene symbols, whatever the organism studied; row order is not kept.

Column: ppat.1008690.s008.docx-0-Name
Caption: proteins, and due to the unavailability of antibodies against chicken proteins of interest (see **S1 Table**)  The dilution of primary antibodies and the cross reaction to chicken proteins.(DOCX)  Click here for additional data file
Genes (14): EIF2AK2, G3BP1, G3BP2, IFIH1, IRF3, MAVS, PABPC1, TBK1, TIA1, TIAL1, TLR3, TRAF3, TRAF6, UBAP2L
